Paper: PMC6347130
Source: Rummagene, which extracts columns of genes from supplementary tables. Genes are given as human symbols even where the study used another organism, and not in the table's order.

Column: pey390.nxml--Unnamed_0
Caption: quantitative RT-PCR analyses of chicken cytokines and GAPDH housekeeping gene are listed in Table **2**  Sequence of primers used for real-time quantitative RT-PCR.1Target geneGAPDHIL-1βIL-17IFN-γIL-2IL-13IL-10TGF-β4
Genes (5): GAPDH, IL10, IL13, IL17A, IL2
